Paper: PMC7575810
Source: Rummagene, which extracts columns of genes from supplementary tables. Genes are given as human symbols even where the study used another organism, and not in the table's order.

Column: fgene-11-574474.nxml--Gene
Caption: al., 2015; Pirillo et al., 2017; Corral et al., 2018; Mikhailova et al., 2019; **Table 3**  Overview of genetic causes of the FH phenotypeLDLRAPOBPCSK9STAP1LDLRAP1LIPAABCG5/ABCG8PNPLA5
Genes (7): PNPLA5 PCSK9 LDLR STAP1 LIPA LDLRAP1 APOB
